Source: Rummagene, which extracts columns of genes from supplementary tables. Genes are given as human symbols even where the study used another organism, and not in the table's order.

Genes (23): ATM BTK CD40LG CHD7 CSF3R CYBA CYBB ELANE IKBKG IL10RA IL12RB1 IL2RG ITGB2 LIG4 NOD2 RAG1 SH2D1A STAT1 STAT3 STXBP2 TNFRSF13B VPS13B WAS
Column: CTI2-9-e1138-s001.xlsx-Sheet1-Unnamed_3
Caption: to be disease‐causing variants. A summary of the confirmed disease‐causing variants is shown in **Supplementary table 1**  Supplementary Material  Click here for additional data file

Genes (24): ATM BTK CD40LG CHD7 CSF3R CYBA CYBB ELANE FOXP3 IKBKG IL10RA IL12RB1 IL2RG ITGB2 LIG4 NOD2 RAG1 SH2D1A STAT1 STAT3 STXBP2 TNFRSF13B VPS13B WAS
Column: CTI2-9-e1138-s001.xlsx-Sheet2-Gene
Caption: to be disease‐causing variants. A summary of the confirmed disease‐causing variants is shown in **Supplementary table 1**  Supplementary Material  Click here for additional data file

Genes (17): ATM BTK CD40LG CHD7 CYBB ELANE FOXP3 IL10RA IL12RB1 LIG4 NOD2 RAG1 SH2D1A STAT3 STXBP2 VPS13B WAS
Column: CTI2-9-e1138-s001.xlsx-Sheet2-Gene_CoveredByCNV
Caption: to be disease‐causing variants. A summary of the confirmed disease‐causing variants is shown in **Supplementary table 1**  Supplementary Material  Click here for additional data file

Paper: PMC7231820
